Paper: PMC3970439
Gene lists read by software from the paper's tables and supplementary files (Rummagene). Names were converted to human gene symbols, whatever the organism studied; row order is not kept.

Column: CRIM2014-984369.nxml--Antibody
Caption: noted, and a comprehensive immunohistochemical panel was applied (antibody dilutions and sources are in **Table 1**)  Antibodies used for immunohistochemistryAE1/AE3MNF116Cam5.2EMADesminSMAS100 proteinHMB45MelanACD34CD45CD56CD117DOG1ChromograninGFAPNeurofilamentNSESynaptophysinINI1MIB1
Genes (11): ANO1 CD34 ENO2 GFAP KIT MIB1 NCAM1 PMEL PTPRC SMARCB1 SMN1
